Gene lists read by software from the paper's tables and supplementary files (Rummagene). Names were converted to human gene symbols, whatever the organism studied; row order is not kept.

Genes (180): LIMK2, BRSK2, PAK6, KIT, FER, PAK4, TYRO3, TNIK, RET, BTK, TNNI3K, EPHA5, EPHB4, CSNK1G1, CDK2, EPHA4, PRKCH, PHKG1, EPHA6, EPHA8, CAMKK1, CSNK1A1L, EPHB3, AKT3, CAMK2B, CLK1, STK4, CDK16, PLK3, MAP3K4, PAK3, BMPR1A, STK17B, MAPK10, PAK2, ACVRL1, MAP4K5, STK36, CSF1R, CDK5, NEK7, LYN, CAMK2D, BRAF, MAPK1, NEK6, STK17A, HCK, EPHA3, TESK1, BMP2K, CAMK1G, MUSK, RAF1, LCK, CSNK1G2, MAP4K4, AXL, STK3, FGR, MAP4K1, MKNK2, FLT1, PTK6, ACVR1B, CSK, LIMK1, MAPK9, ALK, PIM2, FRK, CAMK1D, PTK2, AAK1, TGFBR1, PAK1, INSR, EPHB1, PLK4, NEK9, ACVR2A, MARK4, ERBB2, TEK, AURKB, STK16, CLK4, EPHB2, STK32C, NTRK2, EPHA2, STK25, STK24, NTRK3, ACVR2B, MAPK8, PDPK1, MERTK, ABL1, LTK, AURKA, SRC, COQ8B, AKT1, PDGFRB, PIM1, ROS1, CLK3, CDC42BPA, TNK1, INSRR, MET, IGF1R, GAK, AURKC, CAMK1, FES, MAP4K3, FGFR4, ZAP70, CAMKK2, STK33, NEK2, FLT3, NLK, TLK2, TNK2, DAPK2, SYK, STK26, STK10, MARK1, DAPK3, CAMK2G, MAPK3, FYN, PKMYT1, SIK2, TTK, EPHA1, RIPK2, EGFR, STK32B, FGFR3, PDGFRA, SLK, CAMK2A, MARK2, FLT4, DMPK, EPHA7, MAP3K5, COQ8A, BMX, SRPK1, ITK, ABL2, STK38L, STK11, PRKG2, GSK3A, KDR, CSNK1D, PTK2B, PHKG2, TLK1, PLK1, CLK2, FGFR2, NTRK1, MAP3K11, ERBB4, BLK, FGFR1, PRKG1, PRKX, MYLK2, TXK, AKT2, ACVR1
Column: oncotarget-07-41363-s003.docx-0-Kinase
Caption: involved in cancer that were evaluated in both kinase assays (Supplementary Tables S2 and **S3**)

Paper: PMC5173065
